Paper: PMC9513183
Source: Rummagene, which extracts columns of genes from supplementary tables. Genes are given as human symbols even where the study used another organism, and not in the table's order.

Column: fmolb-09-878148.nxml--Protein
Caption: 4 shows the FANCM pathway and its connection with HR network. As reported in **Table 8**  Values of the centrality measures for the HR pathway in (Orlic-Milacic, 2015) merged with the FANCM pathway in (Pathways Commons, 2022). In bold, we marked the genes with the highest scoresBLMEME1MRE11MUS81NBNPOLD1POLD2POLD3POLD4RAD50RAD51RAD51BRAD51CRAD51DRAD52RPA1RPA2RPA3RPA4SEM1TOP3AXRCC2XRCC3BRCA1CENPSCENPXEME2FAAP100FAAP20FAAP24FANCAFANCBFANCCFANCD2FANCEFANCFFANCGFANCIFANCLFANCMRMI1RMI2UBE2TBRCA2TOP3BHES1MAX SCORE
Genes (38): BLM, BRCA1, BRCA2, CENPS, CENPX, EME1, EME2, FAAP100, FAAP20, FAAP24, FANCA, FANCB, FANCC, FANCD2, FANCE, FANCF, FANCG, FANCI, FANCL, HES1, MRE11, MUS81, NBN, POLD1, POLD2, POLD3, POLD4, RAD51, RAD51B, RAD51C, RAD51D, RAD52, RMI1, RMI2, TOP3B, UBE2T, XRCC2, XRCC3

Column: fmolb-09-878148.nxml--Gene
Genes (25): BLM, BRCA2, EME1, MRE11, MUS81, NBN, POLD1, POLD2, POLD3, POLD4, RAD50, RAD51, RAD51B, RAD51C, RAD51D, RAD52, RPA1, RPA2, RPA3, RPA4, SEM1, TOP3A, TOP3B, XRCC2, XRCC3
